Paper: PMC12829588
Source: Rummagene, which extracts columns of genes from supplementary tables. Genes are given as human symbols even where the study used another organism, and not in the table's order.

Column: nihms-2138169.nxml-Table_2-Annotated_Gene
Genes (38): ARHGEF2, CACNA2D4, CCNYL1, CDH13, CHRNB3, CHTOP, CRTAP, DCDC2C, DENND3, DHX30, DISP2, DNAJC6, DNTT, FFAR2, FGFRL1, HTN3, MGMT, NCALD, NCR2, NECTIN1, PDE6B, POR, PPP2R2B, PRDM16, RAB43, RCAN3, RCN3, SLITRK5, SPINT1, SSTR1, TBX21, TRAPPC13, TRIM47, TTLL10, UNCX, USP45, ZMYND11, ZNF423

Column: nihms-2138169.nxml-Table_3-Unnamed_9
Genes (13): COL9A1, HOXA2, MPIG6B, MRPS23, MTNR1A, MYORG, PLEKHB1, PRDM16, PRSS22, RIBC2, SLC35B3, SLITRK5, YBEY

Column: NIHMS2138169-supplement-Supplementary_tables.xlsx-Supplemental_Table_3-Unnamed_10
Genes (83): AIRE, ASCL2, ATP11A, CERS2, CHRND, CIAO3, CLEC11A, CLEC12A, CLMN, COL9A1, CPXM2, CUEDC2, DCDC2C, DDIT4, DMPK, DOK7, DPRX, DPYSL4, DUSP6, E2F7, FAM114A1, FAM20C, FBXO27, FGFRL1, GABBR1, GGH, GGT6, HDAC4, HLA-DQB2, HOXA2, HS3ST3B1, HTR2A, IL17B, IRS2, KCNMB3, KRT81, LRPAP1, MPIG6B, MRPL23, MRPS23, MTNR1A, MX2, MYBL1, MYO1C, MYORG, NDUFV1, NRIP2, PCDHGA12, PEG3, PEX5, PITPNC1, PLD6, PLEKHB1, PRDM16, PRDM8, PRR3, PRSS22, PSMA8, REM1, RGMA, RIBC2, SCAND3, SERPINF1, SGCG, SLC35B3, SLC38A11, SLC44A4, SLC9D1, SLITRK5, SMARCD2, SOX8, SPIDR, STAT5A, TRAK1, TRIM31, VARS2, WDR97, WNT11, YBEY, ZFP36L2, ZNF415, ZNF502, ZNF696

Column: NIHMS2138169-supplement-Supplementary_tables.xlsx-Supplemental_Table_3-Unnamed_12
Genes (84): AIRE, ASCL2, ATP11A, CERS2, CHRND, CIAO3, CLEC11A, CLEC12A, CLMN, COL9A1, CPXM2, CUEDC2, DCDC2C, DDIT4, DMPK, DOK7, DPRX, DPYSL4, DUSP6, E2F7, FAM114A1, FAM20C, FBXO27, FGFRL1, GABBR1, GGH, GGT6, HDAC4, HLA-DQB2, HOXA2, HS3ST3B1, HTR2A, IL17B, IRS2, KCNMB3, KRT81, LRPAP1, MPIG6B, MRPL23, MRPS23, MTNR1A, MX2, MYBL1, MYO1C, MYORG, NDUFV1, NRIP2, PCDHGA12, PEG3, PEX5, PITPNC1, PLD6, PLEKHB1, PRDM16, PRDM8, PRR3, PRSS22, PSMA8, REM1, RGMA, RIBC2, SCAND3, SERPINF1, SGCG, SLC35B3, SLC38A11, SLC44A4, SLC9D1, SLITRK5, SMARCD2, SMC1B, SOX8, SPIDR, STAT5A, TRAK1, TRIM31, VARS2, WDR97, WNT11, YBEY, ZFP36L2, ZNF415, ZNF502, ZNF696

Column: NIHMS2138169-supplement-Supplementary_tables.xlsx-Supplemental_Table_6-Unnamed_8
Genes (15): ATP11A, DPYSL4, DUSP6, GGH, HDAC4, HLA-DQB2, HS3ST3B1, KCNMB3, PITPNC1, PRDM16, RGMA, SLC35B3, SLC44A4, TRAK1, ZFP36L2

Column: NIHMS2138169-supplement-Supplementary_tables.xlsx-Supplemental_Table_8-Unnamed_8
Genes (12): CHRND, DUSP6, HDAC4, HTR2A, IRS2, KCNMB3, PEX5, PLD6, PRDM8, SLC35B3, STAT5A, TRAK1

Column: NIHMS2138169-supplement-Supplementary_tables.xlsx-Supplemental_Table_9-Unnamed_8
Genes (12): DNTT, HOXA2, LRPAP1, MYO1C, PRDM8, PRSS22, PSMA8, SLC38A11, STAT3, TRIM31, TRIM47, USP45

Column: NIHMS2138169-supplement-Supplementary_tables.xlsx-Supplemental_Table_9-Unnamed_14
Genes (26): ACOX1, CRYZ, DNTT, GSTP1, HLA-A, HLA-F, HOXA1, KLHL11, LSS, MCM3AP, PCNT, PITPNA, PRDM8, PRSS21, PSMA8, RPS6KB2, SFXN2, SLC38A11, SMC1B, SPATC1L, TARP, TRIM26, TYW3, USP45, YBEY, ZFP57

Column: NIHMS2138169-supplement-Supplementary_tables.xlsx-Supplemental_Table_10-Unnamed_4
Genes (68): AIRE, ARHGEF2, ATF6B, CCNYL1, CDH13, CERS2, CHRND, CIAO3, CLEC11A, COL9A1, CPXM2, CRTAP, CUEDC1, DDIT4, DENND3, DISP2, DNTT, DOK7, FBXO27, GABBR1, HLA-DQB2, HOXA2, HTN3, HTR2A, KCNMB3, LRPAP1, MGMT, MPIG6B, MYO1C, MYORG, NCALD, NECTIN1, NKAIN3, NRIP2, PDE6B, PITPNC1, PLD6, PLEKHB1, POR, PPP2R2B, PRDM16, PRDM8, PRSS22, PSMA8, RCN3, RGMA, SERPINF1, SLC35B3, SLC38A11, SLC44A4, SLITRK5, SMTNL2, SPATC1L, SPINT1, SSTR1, STAT3, STK32C, TRAK1, TRIM31, TRIM47, USP45, VARS2, WDR97, ZIM2, ZMYND11, ZNF415, ZNF423, ZNF502
